Paper: PMC11480408
Source: Rummagene, which extracts columns of genes from supplementary tables. Genes are given as human symbols even where the study used another organism, and not in the table's order.

Column: 44318_2024_200_MOESM7_ESM.xlsx-CRISPR-gene_name; 44318_2024_200_MOESM7_ESM.xlsx-kinase_dead-gene_name; 44318_2024_200_MOESM13_ESM.xlsx-AUC_simps-gene_name_dead
Genes (20): ABL1 ABL2 BMX FES FRK FYN IRAK4 LCK LYN NEK6 NEK7 RAF1 SRC SRMS SYK TBK1 TEC TLK2 TNK1 VRK1

Column: 44318_2024_200_MOESM7_ESM.xlsx-validation-Usage_universal_or_gene_specific_oligos_for_longer_genes
Genes (17): ABL1 ABL2 BMX FES FRK FYN LCK LYN RAF1 SRC SRMS SYK TBK1 TEC TLK2 TNK1 VRK1

Column: 44318_2024_200_MOESM8_ESM.xlsx-Dataset_EV2-Unnamed_0
Genes (20): ABL1 ABL2 BMX EPHA1 EPHA3 EPHB1 EPHB3 EPHB4 FES FGFR2 FGFR3 FRK FYN LCK LYN MERTK MET SRC SYK TEC

Column: 44318_2024_200_MOESM14_ESM.xlsx-relative_frequencies-sample_name
Genes (12): ABL1 ABL2 BMX FES FRK FYN LCK LYN SRC SRMS TEC TNK1
